Source: Rummagene, which extracts columns of genes from supplementary tables. Genes are given as human symbols even where the study used another organism, and not in the table's order.

Genes (348): ACE, ACE2, ADA, ADAM17, ADAR, AHSG, ALB, ALCAM, ANPEP, ANXA11, ANXA2, ANXA5, APLN, APOA1, APOBEC3G, APOD, APOE, AQP1, ARF1, ATF2, ATP1A1, ATP6V1G1, BAD, BAG3, BAK1, BAX, BCL2, BCL2L1, BCL2L2, BECN1, BID, BMP6, BST2, C2orf72, C8G, CALM1, CAMK2D, CANX, CAPN5, CAPRIN1, CARD9, CASP3, CASP6, CASP8, CAT, CBL, CBLB, CCL11, CCL2, CCL3, CCL4, CCL5, CCL7, CCND3, CCR1, CCR3, CCR5, CD14, CD151, CD209, CD34, CD3D, CD3E, CD3G, CD4, CD40LG, CD46, CD79A, CD81, CDK4, CEACAM1, CEACAM3, CEACAM5, CEMIP2, CHKB, CLEC12A, CLEC4D, CLEC4G, CLEC4M, CLTRN, CP, CREB1, CREBBP, CRP, CSF2, CSNK2A2, CST3, CST5, CTRL, CTSB, CTSL, CXCL10, CXCL11, CXCL2, CXCL8, CXCL9, CXCR3, DDIT3, DDX1, DDX5, DEFB4A, DPP4, DROSHA, DUSP1, EEF1A1, EGFR, EGR1, EIF2AK2, EIF2AK3, EIF2AK4, EIF2S1, EIF4E, ENDOU, ENPP1, ERN1, EZR, F10, F11, F11R, F8, FAH, FBL, FCER2, FCGR2A, FGF2, FGL2, FOS, FURIN, G6PD, GAPDH, GBF1, GNA11, GNA13, GNAI1, GNAI2, GNAI3, GNAS, GNB1, GNB2, GNG2, GNG4, GNG5, GNG7, GOT1, GPT, GRB2, GZMA, HAVCR1, HAVCR2, HELLS, HFE, HLA-A, HLA-B, HLA-C, HLA-DRB1, HMOX1, HNRNPA1, HPGDS, HPN, HSP90B1, HSPA5, HSPB1, ICAM1, ICAM2, ICAM3, IFI27, IFI30, IFIH1, IFITM1, IFITM2, IFITM3, IFNA1, IFNAR1, IFNB1, IFNG, IFNL1, IFTAP, IL10, IL13, IL16, IL17A, IL18, IL1A, IL1B, IL2, IL4, IL5, IL6, IRAK3, IRF1, IRF3, ISG15, ISG20, ISG20L2, ITGA1, ITGA5, ITGA6, ITGAL, ITGB1, JAK1, JPH4, KPNA2, KPNA4, KPNB1, LCK, LCN1, LCN2, LMAN1, LMAN2, MAP1LC3A, MAP3K11, MAPK1, MAPK14, MAPK3, MAPK8, MAPKAPK2, MASP2, MAVS, MBL2, MCL1, MCRS1, MX1, MYOM2, NFKB1, NLRP12, NMI, NMRAL1, NOP53, NOS2, NOS3, NPIPB3, NPM1, NPTX1, NUDT2, OAS1, OR8U9, PAK2, PALS1, PARP1, PCSK5, PCSK7, PGLS, PHB1, PHB2, PI4KB, PIK3C2A, PIK3C2B, PIK3C2G, PIK3C3, PIK3CA, PIK3CB, PIK3CD, PIK3CG, PIK3R1, PIK3R2, PLA2G2D, PLA2G4A, PML, POLD1, POU5F1, PPARG, PPIA, PPIF, PPP1R15A, PRKCA, PRKCB, PRKCE, PRKCQ, PRKRA, PRSS2, PSMC1, PSMC6, PTBP1, PTGDR, PTGFRN, PTGS1, PTGS2, PVR, PYCARD, RAPGEF3, RB1, RCHY1, RELA, RELB, RHOB, RIGI, RNASE3, RNASEL, RPS27A, RUNX1, SARS1, SCARB1, SERPINE1, SFTPD, SGTA, SH2D3A, SHC1, SLC17A5, SLC39A14, SLC3A2, SLC40A1, SMAD3, SMAD7, SOCS3, SOD1, SPI1, SPIDR, SPINT1, SPTAN1, SRFBP1, SRPK1, STAT1, STAT2, STAT6, STING1, SUMO1, TBK1, TF, TFR2, TFRC, TGFB1, TIMD4, TJP1, TLR10, TMEM233, TMPRSS11A, TMPRSS11D, TMPRSS11E, TMPRSS13, TMPRSS2, TNF, TOLLIP, TP53, TRAF3, TRAF6, TRIM25, TRIM56, TTR, TXN, UBB, UBD, UBE2I, USP15, USP7, VAPA, VCP, VHL, ZCRB1
Column: mmc4.xlsx-Sheet1-Supplementary_Table_4_The_potential_targets_of_novel_coronavirus
Caption: Supplementary data 4

Genes (37): BCL2, CCL2, CRP, CXCL10, CXCL11, CXCL2, CXCL8, DPP4, EGFR, F10, FOS, HMOX1, HSPB1, ICAM1, IFNG, IL10, IL1A, IL1B, IL2, IL6, IRF1, MAPK1, NOS3, PARP1, PIK3CG, PPARG, PRKCA, PRKCB, PTGS2, RB1, RELA, SERPINE1, SOD1, STAT1, TGFB1, TNF, TP53
Column: mmc5.xlsx-Sheet1-Supplementary_Table_5_The_detailed_information_of_co-targeted_genes
Caption: Supplementary data 5

Paper: PMC7657012
